Paper: PMC5352225
Source: Rummagene, which extracts columns of genes from supplementary tables. Genes are given as human symbols even where the study used another organism, and not in the table's order.

Column: elife-20487-fig2-data2.docx-0-triplet_1
Caption: C3 cells and four days for C5 and C6 cells (Figure 1—source data 1, **Figure 2—source data 2**)  Triplet probabilities of final tree.DOI: http://dx.doi.org/10.7554/eLife.20487.007
Genes (5): C5 C6 C3 C7 C4A

Column: elife-20487-fig2-data2.docx-0-triplet_2; elife-20487-fig2-data2.docx-0-most_likely_topology
Caption: C3 cells and four days for C5 and C6 cells (Figure 1—source data 1, **Figure 2—source data 2**)  Triplet probabilities of final tree.DOI: http://dx.doi.org/10.7554/eLife.20487.007
Genes (6): C4A C5 C3 C2 C6 C7
